Source: Rummagene, which extracts columns of genes from supplementary tables. Genes are given as human symbols even where the study used another organism, and not in the table's order.

Genes (10): NUP160 HK1 LDHA ALDOA NUP205 GAPDH NUP188 ALDOC NUP35 ENO2
Column: EMMM-14-e15343-s004.pdf-19-ACSS1
Caption: expressed mainly in the central hypoxic area of the tumor (Fig 1C; Appendix Fig **S1**)  Appendix  Click here for additional data file

Genes (11): NUP43 LDHA NUP205 NUP153 ACSS3 LDHB NUP107 ACSS2 DLD NUP35 ACSS1
Column: EMMM-14-e15343-s004.pdf-19-AAAS
Caption: expressed mainly in the central hypoxic area of the tumor (Fig 1C; Appendix Fig **S1**)  Appendix  Click here for additional data file

Genes (11): ALDOC NDC1 LDHB GPI ENO2 HK2 HK1 GAPDHS ACSS3 DLAT GNPDA1
Column: EMMM-14-e15343-s004.pdf-19-ACSS2
Caption: expressed mainly in the central hypoxic area of the tumor (Fig 1C; Appendix Fig **S1**)  Appendix  Click here for additional data file

Genes (9): GOT1 NNT PCK2 GLUL PDK1 ABAT GPT2 GOT2 ADSS1
Column: EMMM-14-e15343-s004.pdf-20-AG6CPO2NDUFV3FUM_FUM
Caption: expressed mainly in the central hypoxic area of the tumor (Fig 1C; Appendix Fig **S1**)  Appendix  Click here for additional data file

Genes (12): PDK3 CRYL1 SDHB ALDH4A1 SDHD CAD ARSI ABAT CPS1 DPYD ASNS GFPT2
Column: EMMM-14-e15343-s004.pdf-20-PDK1
Caption: expressed mainly in the central hypoxic area of the tumor (Fig 1C; Appendix Fig **S1**)  Appendix  Click here for additional data file

Genes (8): NDUFS5 MT-ATP6 GLUL GLS NDUFA12 GPT FH MT-ND3
Column: EMMM-14-e15343-s004.pdf-20-FbP_ADCYAP1R1
Caption: expressed mainly in the central hypoxic area of the tumor (Fig 1C; Appendix Fig **S1**)  Appendix  Click here for additional data file

Genes (14): CIT UQCR10 ATP5PO CS PDP1 UQCRH SDHD SLC16A1 UCP2 SDHB ATP5MF COX6B1 MAL NDUFA6
Column: EMMM-14-e15343-s004.pdf-20-ACO2_ATP5F1B
Caption: expressed mainly in the central hypoxic area of the tumor (Fig 1C; Appendix Fig **S1**)  Appendix  Click here for additional data file

Genes (13): ASNS COX7C ATP5PD ATP5MC1 CIT CAD CPS1 MAL DLAT COX7B PDP1 ATP5PO ACOX2
Column: EMMM-14-e15343-s004.pdf-20-APEDPCYAP1R1
Caption: expressed mainly in the central hypoxic area of the tumor (Fig 1C; Appendix Fig **S1**)  Appendix  Click here for additional data file

Paper: PMC9728051
